Paper: PMC3398918
Gene lists read by software from the paper's tables and supplementary files (Rummagene). Names were converted to human gene symbols, whatever the organism studied; row order is not kept.

Column: sgtp-3-45.nxml--Synonym
Caption: addition to their BAR domain, encode a RhoGAP/GEF domain and regulate Rho GTPase activity (**Table 2**)  Table 2. BAR-domain-containing proteins that harbor a RhoGAP or RhoGEF domainARHGAP13ARHGAP34ARHGAP14ARHGAP4ARHGAP17ARHGAP44ARHGAP41ARHGAP26ARHGAP10ARHGAP42ARHGAP46ARHGAP43ARHGEF36
Genes (13): ARHGAP42, ARHGAP17, SRGAP3, ARHGAP10, GMIP, OPHN1, ARHGAP4, SH3BP1, DNMBP, SRGAP2, SRGAP1, ARHGAP26, ARHGAP44
